Paper: PMC12331495
Source: Rummagene, which extracts columns of genes from supplementary tables. Genes are given as human symbols even where the study used another organism, and not in the table's order.

Column: Table1.xlsx-Table_S3-Unnamed_2
Genes (2427): ANP32A, ENTPD4, PTEN, SLCO4C1, MTA2, ACTR3, NPAS2, SNAPC4, STX12, STT3A, PEX1, SCUBE1, ACOX2, PDK3, ATG9B, LILRA1, MUC5B, IGSF6, DHX35, APTX, TMEM126B, FBXL12, RPS27L, SRPRB, GLTP, LAMP1, COQ6, ASPSCR1, IFT20, POF1B, CNTROB, SNX11, CALR, CFD, ANKRD37, EVC, TNFRSF1A, TST, DDB1, DDA1, ZC3HC1, LIG3, GZMM, OAF, TGDS, ESRRA, SLC22A16, WASF3, POLR3H, STK38, TRIM38, KIR2DL4, MAN2B1, CEP43, NDUFA12, KCNC4, OR2A7, DNMT1, NIF3L1, TRIM21, RAC1, PAK1IP1, OR5AS1, IL15, TTC7A, ASB1, OBSL1, PUM3, PACSIN1, NKX2-2, ZNF343, RDH5, MAMDC2, CHIC2, RBM4B, DENND2C, ADPGK, HSH2D, DUSP5, LCP1, DCUN1D2, PSMC5, DHX32, EML2, IQCB1, RIPK3, ZCCHC8, VEZT, H2BC26, PTGES3, MCC, ELOVL4, LNX2, ZNF480, HMGN1, C15orf40, CDK5RAP3, PSMD14, CAVIN1, TNPO3, SYNCRIP, BLOC1S3, GDI1, TNFSF8, CYP2E1, LDOC1, PGBD4, CEBPG, HDAC2, MATN3, MSTO1, PRPH, MTNAP1, POLR1F, AK1, DUSP14, CDC37L1, PCCB, UBQLN2, CNOT6, PIK3CD, ADI1, CDK5R2, OR10A6, MID2, DNAJC7, CPAP, USP24, ATOX1, CALCOCO2, CXCL2, PSMC3, PISD, PRPF4, IFNA2, ZNF670, ATG7, ITGA1, ACVR1C, NUP37, SHF, HABP4, SLC66A2, TXNL4A, TMEM50A, CACNA1D, ZNF629, REPS1, SP1, IMP3, SERBP1, ARPC2, OR56A3, TNNC2, TMEM115, PPP6C, ZNRF2, MTCH1, C10orf67, RPS7, TIA1, CNNM1, DHDH, CEACAM1, KLF9, GDI2, PRKCI, TFRC, DCUN1D4, GFM1, PIK3R1, LMNB2, TNFAIP3, MTCH2, CLCA1, CD40, LTB4R, BRD2, LMBRD1, TARBP2, SLC27A3, ZNRF3, FBXO46, ZNF691, TRRAP, PVALB, PPIL3, SLC16A1, ERMARD, TYROBP, PREX1, VPS18, ATP8B1, CMTM8, ITM2B, EPHB2, FXR2, CMKLR1, PABPC5, PREP, SCARB1, SERPINA3, PPP4C, RAB38, FADD, ST6GALNAC3, EPHX2, ANXA11, VIRMA, C8B, ABI1, NIT1, DHX15, PFKP, SMAP1, SERPINB1, AGPS, NFIB, ANTXR2, SNX16, FKBP7, ATP5ME, DBNL, PACRG, UHRF2, TMEM92, RTN4, CBR4, CEP192, ABCA5, CD99, MTDH, CZIB, STK38L, IFI30, HCCS, TM4SF4, MYO1G, FHL5, LSS, MRPL39, POLR2K, DEXI, CDC16, NDUFA8, TYK2, ADGRE3, PROK2, FRAT1, CD300C, FBXW5, MANEAL, GTPBP6, SPOCD1, THRB, MGST2, WDR37, NQO1, DHX33, PRKDC, GPR135, PEG10, CDC5L, VDAC2, SLC25A36, B3GALT4, CCNK, HEATR1, FGFR1OP2, DUSP16, CAPSL, ZNF75A, PHF13, NIN, CTBS, EPHB1, KBTBD2, RNF121, ALDOC, TNFSF13B, PDLIM1, CPT1A, GALC, C19orf25, GOSR1, ARHGAP27, CA11, COX17, NSMAF, HADHA, RRH, OSBP, DNAL4, CREBBP, PCSK1N, YWHAH, EPS15, RHOQ, MRPL32, HPS4, SI, ZSWIM5, MKRN1, USP38, WSB2, MRPL27, SLC61A1, USPL1, IER3IP1, POT1, ACSM3, PEX13, TBC1D2, DOP1B, ZNF543, AQR, LEMD2, TSFM, ZNF292, DHX8, NCKAP1, ZNF143, MRM2, MGAT1, MTMR3, SERPINB5, UFM1, RORA, LACTB, BTK, TFB2M, TMEM128, CTSS, RBMS2, CYB5R1, MRPL42, CD46, ZMYND19, CRYZL1, COX6C, TERF2IP, NF2, TSLIG3A, QRICH1, SFMBT2, OR2W1, IGSF9, PFKM, DDX20, SCAP, BTBD6, MIS12, PCGF1, ABI2, ACBD3, TMPRSS11B, CHORDC1, PMPCA, EIF2B4, SACM1L, OCRL, NR2C1, NPHP4, POLA2, PLP2, OR6C1, ITGAL, SPIB, PYM1, PAX8, RNF44, WDR41, VDAC1, SLC25A17, CTCFL, WDR55, ENTR1, CSF1R, ELAPOR1, ITM2A, ZNF592, SFXN4, TAS2R43, NFKBIZ, RHOU, NME7, ZNF217, ADCY7, KLHL11, GPNMB, MYD88, ZNF433, RBM17, ANKRD13B, ZNF622, GPR50, CYYR1, HRAS, MARS2, MYO1C, PLD1, R3HDM1, KCNJ15, ADGRE2, NUP188, RAB11FIP2, SF3B3, CD109, KPNA5, MEF2D, MMP8, LAPTM4B, AXIN1, PHETA1, NSUN2, ARFGAP1, TGM1, PTPRN2, SULT1B1, YEATS2, CDC50B, LRRN1, OR4C13, PIK3R4, CCNC, TSG101, IL32, AMZ2, ULK1, OR51I1, NXT2, SPATA2, OSTM1, DCT, ALDH1A1, UBE2E2, TBL3, VCPIP1, GLUD1, RPN2, CMTM3, NRG4, ZNF251, FCHSD1, CMTM1, PIGS, CYB5A, CCDC66, EXOSC10, COPS3, SNX19, ZDHHC14, BOP1, GMIP, SETMAR, ALKBH8, HDAC4, PLEKHA4, BTBD9, ITGA5, NAP1L3, HES3, ZNF703, NOL8, CSN2, PDE5A, CENPC, MAPRE3, SMARCD3, RAB11FIP3, OR6B3, MTMR9, OR1D5, LAMP2, TARS3, CDYL, MCCC1, OR5K1, HOOK1, DDHD2, PAN3, ATRX, ABL1, LDLRAD2, ANPEP, MOSPD2, WDR20, ELP3, YARS2, KCTD5, REST, OR6C6, TMEM53, SNX5, SLC22A17, ARL8B, TRAF3, PGM5, DNAH1, AGTPBP1, DDX42, TMT1A, MYO1D, KIFC1, CLIC4, TSHB, DLGAP1, DAXX, CATSPER1, KIAA0586, ZNF707, CCN4, ADCY1, ZNF416, TSN, TBC1D13, BICRA, ROCK2, TNIK, SLC7A13, LARS2, TUG1, RIOX1, MRTFA, JPH4, DENND4C, GATA3, AARS1, CDC42BPA, FDX1, CAND1, TM4SF19, RIC3, RASGRP3, LAMA2, NDUFS6, PPM1G, SNX25, TMTC4, EFHD2, APAF1, ZNF600, KRT4, ZNF573, NARS1, SETD4, PAQR3, ZDHHC5, ZNF333, PHC1, ENPP5, SP6, CEBPA, SH3BP5L, TMEM40, TRIAP1, ST6GAL2, DMTF1, DHTKD1, ST3GAL6, RAET1E, FBXW8, MTF1, PTPN11, RNPEP, DTX3, PSMA1, TLR2, SEC61B, SAP30BP, COMMD8, SYDE1, B3GALT6, WDR5, OTUD5, R3HDM2, EEF1E1, RAP2C, ZNF675, PTPRK, KLF3, LRG1, NCBP1, SIAH1, SUMO2, LAS1L, NCF4, F2RL2, KPNA3, TOR1A, LMO2, SLC36A1, CCDC77, GAS7, TMEM79, GEMIN4, LRIG3, ARGFX, ZNF26, SLC17A5, CEP76, DOCK8, TMEM37, HNF4A, HSPG2, CITED4, RAB35, WNT9A, KPNA2, FH, CISH, GAA, NT5C2, ATP5F1A, TTLL5, CNOT8, TYRO3, GART, PDZK1IP1, CAP1, E2F3, OR51F2, SCFD2, G3BP2, DMAP1, CAT, GNAO1, SAP130, ALG8, LUC7L, HTN1, P4HA1, ANXA5, ATP5IF1, MORN2, SACK1E, TFIP11, ANKRD17, IL2RB, TMCC3, CHRNB1, ENTPD7, POP1, GPR157, SEC23IP, AP4S1, DNAJC14, MFAP2, PPP2R5E, TAF2, PPFIA3, CMTM2, SV2B, NAALAD2, ABHD3, SCYL2, MDC1, RBSN, GSPT2, STAMBP, XKRX, WNT3, PNN, ANKMY1, KIAA0319L, SLC26A6, ZNF18, ECHDC3, PICALM, MRPS26, RRAGC, RAE1, PTH, CCDC43, VPS33B, RARS1, IL18R1, LRRC37A, TRIM41, MT1B, CLEC4E, SLC49A4, ZNF571, STK36, TAS2R14, KIAA2013, PITPNM1, ASB9, PRAM1, KNTC1, OPA3, RBL2, SEC23B, TTPA, CYP2D7, SPACA1, HMGB1, PPEF2, FAS, SELENBP1, MB, RBKS, POLE, PRDM1, EIF2AK4, OMA1, CRTC2, LILRB4, ABLIM3, ZNF384, ALG5, MAMDC4, CRYGD, IQCC, LBR, OR2T35, ZFYVE26, ZMYM4, EXOSC3, HACD4, NIPSNAP3A, KLHL2, PIAS1, CDKN2B, RNF17, PFDN2, SCTR, FTSJ3, DDX55, TTC13, CSF2RA, CLSTN1, CTBP1, NR3C2, OR4D11, SLC38A2, RNASEL, CIART, UMODL1, IFNG, ZYG11B, TMEM127, AHI1, TLK2, PYGL, COX7B, NUP88, SLC41A3, DUSP3, BTBD7, TUT7, ATG16L1, TMEM64, ZNF667, KIF21B, SLITRK4, TEC, SLC25A3, ZNF671, SH3BP5, WDR26, FANCG, FAP, POLR2F, SUSD1, IFNGR1, WAC, STAM, ZSWIM6, ELAVL1, RNF135, TENT5A, ZMYND11, CD63, CLCN4, PCSK7, KYNU, QSER1, LYPD3, DOLPP1, SYVN1, PCDHGB5, SLC16A5, CLCN7, DECR1, COG6, ZNF550, DNASE1, COL4A5, CCR5, SLC39A13, PTPRE, LIPF, SH2D3A, PLA2G4C, GYS1, SLC9D1, AK2, GBE1, GCNT2, SKIC2, NDN, CTF1, HEXA, B4GALT7, EHD1, NET1, KPTN, ZNF517, RRAGB, PTCRA, RPS6KA4, CCNB1, SLC26A5, NRCAM, TXNL4B, PIGO, FNDC3B, ANXA2, TMEM117, HOMER3, MPHOSPH10, CD53, GGA3, PMM2, LHX4, MYC, ALB, STARD4, MTHFD2L, PHLDB2, IDE, ZNF431, PRRT1, SDF2, RPS6KA6, BORCS6, GPR52, CATSPERT, CHL1, MED4, FCRL2, PDCL2, SMNDC1, KRTAP15-1, HCK, MBTPS1, COG2, SPG7, DHRS1, ADGRG5, SEPHS2, CDS1, MED8, NUDT5, PORCN, PPP3CB, ZNF606, SLC30A5, ATP13A1, KRTAP2-1, TDP1, EPB41L3, RPL10A, ANXA3, OR10P1, KRTAP3-1, NBEAL2, HSPA4, UNKL, FAAP100, DNM3, USP49, ETV6, PLAC1, RNASE7, FAAH, PLAAT1, VPS11, IMPA1, ARL11, CRACD, ZNF69, POMT1, GPRASP1, FGL2, ZNF276, PCTP, RNF148, UBE3B, FCSK, GUCY1B1, KCNH3, ALG10, ZNF616, CYBC1, EEF2KMT, C9orf152, CD22, BMP4, SPATA21, MRPL36, PIP4P1, CXCL10, SAR1A, REV3L, ARHGEF6, WDR36, KLF5, CASP7, PRDM5, CGN, ACO2, CPA3, MINDY2, PPBP, SLC9A1, SUGT1, SMARCA5, RYK, TINF2, MAP2K1, FUT9, TAF5L, SECISBP2, GSTO2, MRPS15, STX10, GATD1, PANK1, SET, CDK5RAP2, FLAD1, NR2C2, GCN1, EXOC8, ZNF225, MTRF1, RFX5, B4GALT4, UTP4, SMAD4, CDC42, BAIAP2, STK24, TRMT9B, RAET1G, COMMD3, SLC35E1, TRIM44, SERPINI2, PSMA5, SPRED1, RABGGTA, PPP4R3B, PHLDB1, OPTN, TBC1D10C, ZBTB33, NHLRC2, MYCT1, OR1N2, PKIA, CLTC, SFN, GALNT1, SLC9A9, SPRR2F, FGF21, ACP3, FAF1, LRRN3, SF3B1, CHMP7, NECAP1, PTTG1IP, FCRL1, B4GALT1, EIF2B5, VPS37C, SLC25A21, HES7, PRKAA1, SLC31A2, UGP2, MRPL19, BTN2A1, VPS36, SLC25A28, WT1, USP48, BYSL, KRT19, PUS1, PCDHGA10, SINHCAF, SAFB2, UBIAD1, SART3, GBF1, DLST, NKTR, PHLDA2, GABRR3, WDR18, NCLN, YTHDF1, AKAP8, ANAPC4, PATJ, NRIP2, ZNF281, CD36, SSH2, TRAK2, TSPAN31, PUM2, SPEN, DCTN4, GCA, MPP1, DBT, HS1BP3, SALL2, ITGB2, NNT, PLPP3, UPF3B, FHL2, HES2, LRRC57, SETDB1, ZNF684, CHMP6, HSPBAP1, DEDD, E2F4, ABTB1, BMF, SLC33A1, LY6G6C, CYP4F3, BAD, YKT6, TBC1D14, SHQ1, SHTN1, ELOVL7, FYTTD1, VAX1, STK25, HACD2, KBTBD11, WDFY2, TMBIM1, DIRAS1, VPS16, MMP27, ARSG, GLYCTK, MAG, SNX22, NRXN2, MPPE1, SCMH1, BRD9, DPY19L4, ARHGEF11, ALG9, PPAT, RIPOR1, PDE6H, DKK4, SLC25A19, ZNF440, TUBGCP6, MNDA, DYSF, SLC9A4, MRPL22, YIPF4, ILF3, APBB2, RRAGA, EVL, CHUK, MRPS10, HEG1, RHOH, RPUSD4, WDR48, TARS1, CSE1L, MAEA, UBR2, SLC8B1, OGT, CD38, RALBP1, SCRG1, DUSP12, SOX6, OR56B4, TRIT1, CLMN, TXNDC11, TSEN2, FBXL4, VN1R4, TBC1D20, TBC1D22A, TEX14, TTBK1, STX16, TIAL1, PTPRO, BCAN, LARS1, FN3KRP, WDR4, ZBED4, ADD1, CLPX, IL5, CRYGB, POPDC2, ARHGAP9, SECTM1, TBC1D15, ANP32D, RP2, MUC15, SLC10A3, APBB1IP, SMO, CSK, GDAP2, NR1D2, ZNF439, PEX5, DERA, HSF2, GPX1, PRUNE1, SPIN1, NCOA5, EXPH5, ZMAT2, MFN2, STEAP2, CCNI, PCP4, SCFD1, OXSM, CASP3, CD55, IL11RA, INHBE, SCO1, LONRF1, ATP6V1D, SLC9A6, JPT1, CATSPER2, SAMM50, NDUFB2, RUNX2, IDH3B, NUDT1, JAGN1, CST1, EXOSC8, NFX1, POLR1A, IL12RB1, HHEX, KREMEN1, TARDBP, ZNF677, HPS5, CR1, F9, CSTF3, SUCNR1, CASC3, ZFYVE16, CBL, FGD3, CPLX2, FBXL16, CXorf38, CRISP2, CKAP5, SUPT6H, NUP42, TJP3, PRPF38A, TAS1R2, BAZ1B, ATP6AP2, MRPS23, RUSC2, PLXNA3, LETM2, ACY3, SPI1, TXLNA, SCD5, SDCBP, ZNF350, SLC20A1, SLC26A3, NR1I2, MTG1, ADD3, CHD6, ADCK1, MLLT11, TLR1, STRN3, MTF2, PEX26, MLH1, METAP1, ZFAND2A, CYB5R4, NETO2, HECA, ARHGAP1, PRKX, GHSR, ATAD3A, OR11H4, PIGW, CCDC185, PERM1, ACTR5, SHMT2, FAM43B, ASNSD1, NCDN, PFDN6, SMARCD2, RNASE6, POLH, SP100, BCL2L13, SCCPDH, SLC33A2, SHPRH, SCARA5, UBN1, VPS39, KMT5B, SLC25A11, FERRY3, PASK, DIPK2A, NUP54, SLC39A10, POLR2B, PLXND1, SNAPC3, IRF7, FOXC1, TMEM41B, BET1L, RMP24, NPC1, TOP3B, FUCA2, BCL2L2, OS9, ZNF213, ZNF500, IFT122, PPCDC, EIF2S1, L2HGDH, ZBTB3, RAB40C, TKTL2, RNF122, GOT1, LMTK3, MRPL3, NR4A3, CYBB, SYNGR3, PARP6, HCST, TRAM2, GOLPH3, NLK, ZNF236, LMBR1L, OTUD4, JAM3, ADGRA2, BRCA1, RBM34, ZDHHC8, CDR2, DGLUCY, ZNF676, YWHAG, ARHGAP18, LTAP1, TAAR5, RFWD3, ALAD, GLT8D1, ANKRD49, B4GALT3, GLG1, COPS5, PGC, CASP6, POLR1C, TMEM86B, GFI1, PAFAH2, IGSF10, DNM2, MAPKAPK3, NOC2L, UPF2, GRSF1, ZYX, CHRNA9, ACBD7, CHFR, TEX13A, DHRS2, PLAGL2, USF1, SUSD6, ZNF701, ALDH3B1, OR2M7, TOMM20, LCE1C, MKNK1, ZNF696, NGLY1, ZNF79, MRAS, LEO1, RAB20, BCAS3, MYT1L, SLC35A5, MON1B, GTF3C3, LRIG1, VCP, PDCL3, CDR2L, FBXO10, NIFK, DCK, OR12D2, NXPH2, WDR70, FAM20B, ZNF483, RILP, WNT10A, PSMC1, DNAJA1, PRM3, IFNAR1, YBX2, DDX6, PTPN6, CCNT2, CCDC47, C7orf25, PLEKHA8, BARX1, EXOC7, FMNL3, XPO4, POLDIP3, EGLN3, ZZEF1, NUP133, PSG11, NEUROG3, PIK3C2G, OSBPL2, JRK, DYNC1H1, ZNF35, TTC12, DPF3, SEMA4D, ZNF383, AP4E1, OR51A4, TRIP11, PCNX2, SNX14, GNPAT, DENND3, TMEM98, SETDB2, SPCS3, IPO4, MMP9, UBE4A, PTPN7, ZBTB41, B4GALNT3, OR10H4, SPPL2A, ELAC1, ASCC1, ZKSCAN1, PRDM15, GPR39, SANBR, CPSF3, MTREX, PARP2, GCLC, HSD17B4, FASLG, IFNGR2, MAP3K2, MIA2, CFAP44, TREML2, GTPBP2, ZNRF1, SLC35E2B, ARHGAP30, ZNF621, MKKS, PI16, TRAPPC2, SMPD3, SLC66A3, NCK2, TRIP13, PHKB, SERTAD2, FBXL6, HSBP1, DOC2A, ZNF681, JADE3, JCAD, KLHL20, GALNS, TTC4, CD244, IVNS1ABP, USP35, PPP1R8, TMTC3, HEY1, KLB, GPBP1L1, DGKE, DPP3, ATP5MF, FUT8, VSIG1, ADAM9, ACACA, SERINC4, MSN, CSNK1G1, ZNF511, SLC16A3, PRDM4, COPS7A, LRFN4, PRKD1, DYNC1LI2, KLHL17, PTDSS2, ANGEL2, ETV3, VDAC3, PDSS2, EXT1, PGPEP1, MARK3, KDF1, AFDN, TM2D1, ARRB1, TESC, TUBB6, CAB39, EXOSC2, ITGB7, SIRT3, FBXO47, DPYD, PLCXD2, RNF151, DERL1, LRPAP1, TRIP12, USP10, MANSC1, CGREF1, ACAD11, NOX4, RHBDF2, CLDN17, XBP1, OSBPL11, SLC5A12, CKM, BUB3, SSR1, SLC5A2, YY1AP1, CLDN12, TOM1L1, LRRC47, GPR4, WBP2, OR2Z1, TRIM64, THUMPD3, SLC9A5, REL, SLC25A4, ST6GALNAC2, SUZ12, OR9A2, STK10, ZDHHC7, ITPA, STX7, ATP6V1E1, NUP107, NUFIP2, TACC3, HAVCR2, PKD2, SLC17A7, RPL26, COL24A1, KCNA3, TPM4, LRRC27, LRIG2, IDUA, ACADVL, FBXL19, COX10, OR5F1, TNS2, KIDINS220, TPP1, NCOA1, YIPF2, SLC25A14, IQGAP1, BLM, ABLIM1, ALOXE3, ENC1, PPIF, ELL2, CCR4, TRIB2, PRMT7, IGF2BP1, PPP1R16A, SULT1E1, C8G, GPC6, DCLRE1A, KRTAP19-6, LRRC42, RNF7, MRPL15, ZBTB11, SLC15A2, TINAG, PDE3B, SMARCA4, SLC25A25, SLC7A6, PIP5K1B, PPT1, DLD, NT5DC3, EWSR1, SP110, CDC23, POLL, SLC15A4, ANKRD50, THOC1, CAMKV, GM2A, SLTM, OR10H3, XPNPEP1, MAT2A, XPOT, MYO5A, MME, ZNF185, POU1F1, CENPU, OR8G5, VCL, DEFB114, MAPK13, KCNE3, CTDSPL, GNL2, SPN, CCT3, CTSK, CPNE5, ATP6AP1, TBXAS1, CIPC, SRI, STK40, NEDD4L, WRN, SNX13, GNE, CALN1, PPP1R14B, TAP2, ZNF451, SLC45A2, TCEA3, PRMT3, FMR1, DHX29, TSSK2, PSG8, CCNL1, SLC17A4, NAP1L5, ZNF7, NUP85, PPP1R11, PHF11, CD200, ZNF28, EHBP1, CYP2R1, PLK2, SVBP, USP4, APBB1, HPCAL4, PIN1, WNT16, PCDH19, HAPLN4, ZNF576, PPARD, YARS1, MAP1LC3A, AZIN1, TPR, ZNF135, ZNF625, UBE2Q2, PC, PITPNB, SLC41A1, PLXNC1, MRPL35, PHF21A, PRDM2, MAST3, UBE2R2, FAM47A, FDPS, SCYL1, NUP43, POLR3F, RWDD1, MYO1F, COP1, MAN1C1, RANBP9, RTN1, ACTR1A, RAB1A, PLCG2, PPP2CB, KLHL9, CCNA1, TP53RK, MBD6, PSMC2, SLC24A4, TNPO2, REG1A, TOMM40, TBC1D10B, PHF20L1, SRF, MYH9, ALOX5, HIVEP2, ARPC3, CEACAM16, PLOD1, VPS13D, ZDHHC19, C1orf174, ZNF224, SUCLA2, FAHD2A, ILKAP, LITAF, PTGR3, C14orf93, HGFAC, TLE2, JARID2, GABARAP, FAM107B, HGS, CHST12, SSTR1, SLC39A11, SNN, KRTAP3-3, TSLIG3B, BRI3BP, EPS15L1, PALLD, ZNF513, RIT1, ZNF562, TRPC6, RFC5, ATP6V0B, NCF2, TRIM37, DECR2, DHX16, PANK2, YIPF1, IL6ST, PROS1, FNTA, ELF2, OR8K1, RAPGEF1, CDKL5, JDP2, ARAF, WDR19, KLF12, ELL, ZNF652, TAMALIN, PHF10, TXNDC8, IL6, TRUB2, MCPH1, THUMPD2, ATP8B4, BNC2, OSCAR, DOCK2, ZNF438, EDRF1, GUCA2B, TBC1D22B, NAGPA, TGOLN2, OR6C75, TMC7, NUDT3, FBXO31, SDHD, OR9G4, SUMF2, COX7A1, OR2L3, PRPF19, FLII, RBM33, ITGB1BP1, SYP, F2RL3, ELOVL1, GBA2, ATP5PF, STARD7, ADIPOR2, ACTR8, ZNF202, TCERG1, GCC1, FBXO34, ATP5F1B, HMGN4, ASGR1, ITGAE, NOL11, IFNAR2, SNX4, TIMM17B, SIRT7, OTULIN, CEP15, EAF1, PAFAH1B1, MTIF2, SH3KBP1, PIK3R2, PLN, GMFG, NDEL1, PGLYRP2, CAPS, B3GAT3, COASY, MLLT10, CSTF2, TLL1, FGFR1, SNX1, TRAM1, CARS1, TXNDC9, FZR1, DMPK, COPB2, FNDC3A, ADNP, RASGRP1, ANOS1, DYNC2I1, TM9SF4, SAAL1, ASPHD1, TSPYL2, TMOD2, CRISP3, PCDHB1, CPT1B, EML3, VPS37A, PIK3C3, PBX1, GOLGA3, KLHDC2, ST3GAL2, UBQLN4, ACAD9, CHD4, PRP4K, IMMT, PBX2, TCL1A, CNN3, RRN3, SPOUT1, OR2L2, TJAP1, UPF3A, PPP2R2B, LMTK1, TMEM100, OR4K15, SULT6B1, STAT2, MAP2K7, RAB5A, TMEM87A, PLCXD1, KCNN4, DOK6, LTBR, NAPSA, IL11, TOMM70, ZNF683, FLCN, EPRS1, IL3RA, EGLN2, MAP4K3, SLC2A4RG, CCT2, CAMKK2, FOXRED1, ZNF341, SELP, SUPV3L1, XAGE3, COMMD2, CASP8AP2, TPCN2, EIF2B2, TEX261, RND1, FANCD2, STT3B, LASP1, KIF5C, CSNK1A1L, MAP3K9, BRIP1, MPST, SOCS6, MPIG6B, PAXIP1, S100Z, YIF1A, REEP4, RPLP1, KRT17, CRMP1, GPR141, C6orf62, CKLF, ARHGAP29, GET1, ACTL6A, OR2M4, POLE3, IL20, DCLRE1C, TRMU, MS4A1, TPD52, FBXW7, CHMP4B, CAMK2G, SRPK1, TPSD1, EVI5L, NUP160, PDIK1L, KHDRBS2, ANK3, PLOD2, GATAD2A, CXCL1, ZNF609, PLEK, RMC1, GMDS, NDUFS3, MANBA, BCLAF1, ZNF169, HES1, HDHD2, DSPP, YIPF3, OR2AG2, LARGE2, CUL5, NAGK, FSD1, CALCA, DUS2, TK2, TUBAL3, MTM1, NUCKS1, WDR1, GOLGA1, IFNW1, EXT2, OSBPL5, TUBE1, PANK4, ORMDL1, RBM24, SNX12, FYCO1, FOSL1, CATSPER3, CSDE1, BRSK2, PARP14, FUT7, CORO1A, FLT3, LRCH4, PTMS, NAB1, MAP6D1, MAP3K1, DNM1L, IBTK, RSU1, DDX56, PEAK3, PWP1, SYNPO2, ZNF239, U2AF2, ELMOD2, ZNF589, ZNF366, EIF4G1, IL13RA1, KCTD18, GJB6, CPNE4, RPP14, RAB5IF, PHF19, ZBTB37, OR8B4, ZNF527, RAD54L2, NCOA4, ADGRE1, PIK3AP1, EPX, PRSS23, GNPNAT1, ZNF184, RUSF1, ITGA4, DEF6, LCE2B, UTP11, RNF14, MRPS25, C6orf47, MTAP, TMEM39A, KISS1, CRYGS, ZNF175, YEATS4, CEBPD, COIL, RPS6KA1, KLHL18, KLHDC3, ZNF337, PRPF3, DPEP2, MLYCD, DDX17, HPS6, FCER1G, SAE1, MRPS22, ANAPC5, MAP3K4, TICAM1, DDX31, POMT2, AK3, TDG, ACADM, ACTN1, GRPEL1, PSG5, SPCS2, NOMO2, SLC6A16, TMED5, TRMO, TMEM266, GTPBP4, ATP6V1C1, GOLGB1, LRRC10, ZNF471, TUT4, ZNF419, DLX3, ADGRG2, RANBP10, RAPGEF3, PRKCD, C1orf159, SEPHS1, TIMM8B, WDR75, RPUSD2, PTBP2, NPTXR, POLR1B, CD86, PSMB1, RCC2, PTRH2, ZCCHC4, CBLB, OR52J3, SPHK2, OGFOD2, ABCF3, FIGLA, CDKL2, ATG3, KIR2DS2, DMWD, ZNF335, ABCC5, PIGM, MRPL44, BCOR, TUBGCP3, DNAJA3, CYRIB, FAABTP, ATP1B2, PCYT1A, EIF2B3, C5orf15, NCOA6, DPP9, DUOX1, FUNDC1, TMEM131L, CYLC1, GABBR1, RTN4R, GSTZ1, SEC61G, IPO9, ZDHHC23, GCDH, TTLL4, ARHGAP45, MS4A6A, CEP350, SULT1A2, AKAP8L, MYL6, IKBKG, PSG9, ROBO3, B3GALNT2, MBP, IRX3, ZNF408, CUL4A, CHID1, PDCD11, KATNA1, RASAL2, NNAT, ADAM7, SLC10A5, HAS2, PLA2G3, PLAC8, SNAP23, UBE2N, ANGPTL6, VAMP1, RNGTT, MRPL33, NT5C, BIRC6, ZNF138, ISL2, LARP1, FYB1, CREBL2, HMGCR, PCM1, SOCS4, PRSS36, PDHB, NCSTN, ZNF264, DUSP15, GRPEL2, SCN7A, CNTNAP4, TEX10, TMEM126A, RAB3IL1, GLS2, AGPAT5, MACF1, CNR1, GAK, HMBOX1, PAQR4, NFE2L2, ASCC2, GORASP2, LOXL1, MDN1, ALOX5AP, FRAT2, IL1RAP, MED6, RANBP6, FBXO24, HSPB3, PLPP6, MLN, SLC4A10, USP32, GK, TBC1D12, OR10H2, VAMP8, CD40LG, CD47, MXD1, C5, MUS81, AQP3, ALDH6A1, MAN1A2, DFFB, COPS7B, RBM11, PDIA4, ATP5MC1, SLC1A6, TTL, MAGEA4, PTGS1, METTL27, SRP9, TP53I13, PIGB, TPM2, NKX6-2, NCOA3, PSAP, MTMR6, MAFF, HK2, BICDL1, LCN2, MLX, GPT2, ABCB7, DEFB119, F11, HIC2, GRIPAP1, ROS1, NAT10, CD6, GNPTG, DCP1B, ZNF551, ZNF619, NUBP1, C8orf76, SIRPD, MPO, RIOK3, LILRA2, CHN2, TRIB1, MAPK1, HARS1, PLXNB3, STAT6, KIFBP, POLR3A, NAT9, ECE1, ALAS1, NOTCH4, ZNF665, SIPA1L2, HSPA1L, PCYT2, ATG10, EDNRB, BAG3, ATP6V1B2, UBE3A, HYAL3, MAPK8IP3, SQSTM1, AKT1, TTC8, CMTM7, RNF130, DEGS1, TRPC4AP, KCNK13, STRAP, SUSD2, AMD1, XPO5, AVP, GC, FRYL, COTL1, HDAC6, TMEM130, FBXO22, TSGA13, OR13C9, DNMBP, CHKA, TIGAR, SENP2, TPM1, ZNF530, RBM22, RAPGEF6, RNF123, STYXL1, DUSP7, CD276, ITPR3, EXOC1, FLOT2, TXNL1, HAS3, ANKFY1, GNAT1, APPBP2, PNPLA2, LSR, TPD52L2, IDH3A, MICB, CARD6, EHF, SATL1, PRSS16, ARL10, RHOT1, ARMCX2, OR4K2, POLG2, LDLRAD1, DUSP18, RHBDD3, IL13RA2, BAGE4, TRIM39, TTF2, CST7, IMMP1L, ARPC5, FBXO28, BPNT2, ZFR, SRP72, ZGPAT, KTI12, SETBP1, RUNDC1, IFNA5, ZNF223, MMP17, PPFIA1, OR2T3, OR13F1, ATP5F1E, RPN1, CETN2, BLZF1, ESR1, LRP8, ST3GAL4, MORC4, STX17, NUP205, MAPT, SLC7A9, ZNF443, TUBGCP2, PSMB10, C6orf89, ANAPC13, M6PR, SH2D1B, IPO13, PARN, IARS2, SMUG1, DPH2, ZNF430, KIR3DL3, ZNF22, WDR81, ZNF700, MPHOSPH9, DBI, GNPTAB, H2AC16, AASDH, TENT2, ADCY9, AP4M1, ARMC1, OSTF1, NADK, IQCH, UBTD1, COG3, USP3, MARK2, RBM25, CLN3, UBL4A, WDSUB1, QTGAL, DCUN1D3, PDCD10, BTN2A2, ORMDL2, BCAS4, GTF2H1, PHKA1, INPP5E

Column: Table1.xlsx-Table_S4-Table_S4_Correlation_between_OS_and_the_expression_levels_of_multiple_CDEGs
Genes (401): TEX261, CMTM2, TPD52, WDR5, EML3, LYPD3, HGS, SEC61B, LTB4R, PHKA1, TIMM17B, UBIAD1, TRIM38, SLC16A3, IARS2, HSBP1, HIC2, MRPL36, HAS3, ARHGAP9, ARHGAP27, ORMDL2, COASY, PPARD, ELOVL1, AGTPBP1, ARHGAP30, RDH5, ANXA11, HK2, RFX5, GLUD1, MRPL35, MED8, DPH2, BOP1, ECE1, PPBP, COMMD2, IL12RB1, RPS6KA4, GLTP, IDH3B, DPP3, STK38, MRPS23, FUT7, ZBTB3, ZNF69, FOXRED1, LILRA1, POLDIP3, BMP4, SHMT2, YIPF3, ALAD, NDUFA12, ABLIM1, YWHAH, MYL6, ITGAL, SMARCD2, PRSS36, BCOR, DCP1B, IL15, DEGS1, RPUSD2, GSPT2, MED6, CSTF2, SLC31A2, SERPINB1, RBM22, KCTD5, PFDN6, ZNF622, RAB3IL1, FKBP7, PSMA5, WDR18, MSN, IFT20, LDLRAD2, PARP2, AK1, CSK, PTPN7, MGST2, NCLN, SLC7A9, NDUFA8, KPTN, OPTN, CPT1A, SNN, MRPL44, NIT1, C1orf159, EIF2AK4, NCF4, ADCY7, PSMB10, SLC25A28, TNNC2, IL3RA, TMEM40, TREML2, NRCAM, CD300C, TK2, BRD2, DBNL, CGREF1, FLT3, LCP1, STARD4, DEDD, PITPNM1, SLC39A11, VDAC2, ACOX2, ADCK1, OTUD5, MPO, MTA2, KLF9, CNNM1, SLC61A1, BAG3, EWSR1, BAD, LRRN3, STAT6, DAXX, TM9SF4, ZNF571, HCST, IMP3, POLR2F, TRIM21, CAMKV, VPS33B, STARD7, LRRC42, FBXW5, RAB35, TMEM87A, RPLP1, COX7B, STX12, PLD1, SCRG1, ST6GAL2, MBTPS1, MAST3, PRPF4, ELP3, YIF1A, RHBDF2, FNDC3A, ATG9B, BLOC1S3, TAS2R43, E2F4, NR3C2, NIF3L1, GRPEL2, LBR, PHLDA2, FADD, RRAGA, CD276, RILP, MUS81, NUDT5, TBC1D12, ZBTB33, ZNF440, MUC5B, NAP1L5, CSF2RA, ITM2A, EFHD2, ELAC1, PLA2G4C, ATG3, TMEM37, COX10, KIR2DL4, ELOVL7, FBXL6, ACTR1A, AK2, SYP, ZNF443, ACO2, MS4A6A, STK25, TICAM1, FH, NUDT1, RPS6KA1, HSPA4, TMT1A, FNDC3B, PCDH19, TAP2, BTN2A2, CPT1B, ZNF700, UBL4A, ESRRA, KIF21B, PTPRN2, CHL1, PLCXD1, ZNF439, TUBGCP3, DCUN1D2, PRPF19, FLII, SLC25A4, SLC25A21, BUB3, CYP4F3, DEF6, PREX1, ATP6V1E1, PDE3B, C6orf89, PAFAH2, LILRB4, RNF7, ELF2, PSMD14, BCAN, WNT10A, HPS5, PSMC3, CHMP7, LRIG3, TRIM44, MRPS10, CFD, VPS11, SIAH1, USF1, CD53, ARHGEF6, PPIF, B4GALT4, GPRASP1, PTTG1IP, GALNT1, GPX1, PSMB1, FBXO34, PLXNC1, ALDOC, TINF2, IFI30, PRKCD, CYB5R1, HPS6, CDR2, MON1B, TBC1D10B, ETV6, JPH4, MTCH1, PRKD1, FLAD1, SLC33A2, GDI1, ARPC2, RSU1, CRYGD, MGAT1, MANBA, ACSM3, TIMM8B, RIPK3, CD109, ITPA, SEC23B, ADIPOR2, TLE2, PACSIN1, MAP2K1, STX10, PTPN6, TMEM115, PFDN2, CDK5RAP2, NUP37, KLHL2, TMEM98, BTBD6, TYK2, NKX6-2, CYP2E1, MRPL39, FDPS, ATAD3A, SLC22A16, SLC25A36, RNGTT, C6orf47, NCDN, GBA2, TRIM41, GMIP, TBC1D13, TSG101, BYSL, EML2, CLCN7, ZGPAT, ZNF707, ZDHHC5, SCYL1, KCNA3, GART, CTBP1, HOMER3, LOXL1, OXSM, VCP, SNX11, YIPF1, NDUFS3, ACTR3, ATP13A1, TOMM40, SEPHS2, SHF, UBE2N, ALDH1A1, UPF2, STK10, ABI2, SLC6A16, MRPL15, SLC10A3, OPA3, LRFN4, DNAJA3, THOC1, PPCDC, CLDN12, MYO1G, ECHDC3, EVL, ENPP5, ITGB2, MAP3K1, SLC9A6, NIPSNAP3A, PLK2, MRPS26, ROBO3, MBD6, MXD1, TSHB, TJAP1, CASP6, SERPINI2, CCT3, RNPEP, MTF2, TACC3, ZNF138, EIF2S1, RABGGTA, HCCS, DUSP7, HSPA1L, TMBIM1, CD36, B3GAT3, TUBGCP2, GOT1, CARD6, RUSC2, ZDHHC7, CORO1A, UFM1, SCTR, IMMT, CAP1, MLX, ST3GAL6, TMEM130, ZNF511, REEP4, NGLY1, NPAS2, FBXL19, VPS16, LMNB2

Column: Table1.xlsx-Table_S8-Table_S8_mRNA-TF_interaction_network_nodes
Genes (16): RAD21, TEAD4, GATA1, TAL1, SPI1, YY1, ERG, MAFK, CTCF, CEBPA, TF, MITF, FOS, CEBPB, GATA2, CREB1

Column: Table1.xlsx-Table_S8-Unnamed_3
Genes (16): RELA, NRF1, JUND, FOSL2, EP300, SMARCA4, MAFF, NFE2, TBXT, TFAP2A, E2F6, FOXA1, TFAP4, FLI1, TF, TCF12

Column: Table1.xlsx-Table_S9-Table_S9_mRNA-RBP_interaction_network_nodes
Genes (5): IGF2BP3, IGF2BP2, ELAVL3, FUS, MBNL2
